Gene lists read by software from the paper's tables and supplementary files (Rummagene). Names were converted to human gene symbols, whatever the organism studied; row order is not kept.

Genes (24): KCNN3, LEPR, GRK5, PPP1R9B, GABRG1, GABRA5, COMT, ESR2, SLC18A1, ITPR3, CHGB, GABRG3, MME, ASTN2, PAX2, EPHX2, GABRR2, KLHDC7A, GABRR1, OPRM1, SEMA3D, CDH9, CD99L2, FOXP1
Column: mp201391x5.xls-Table_S2-Unnamed_1
Caption: Click here for additional data file

Genes (51): CRH, ESR1, ADRB1, EPHX2, CARTPT, AKAP6, DRD3, GRK2, NREP, GABBR1, BDNF, ADRA1B, CHGB, COMT, GABRA5, CREB1, ADCYAP1, GABRA3, BBOX1, NCS1, FMR1, ADRA2A, DRD4, ESR2, ADRB3, CDH10, GABRA6, ADRA1A, CAMK2N1, ADAMTS19, DRD2, AGRP, ADRA2B, CAMK1, CD99L2, DBH, ASTN2, CALY, DPP4, ADRB2, DRD1, GABRA4, ADRA2C, CHGA, GABRA2, CALM1, CHRM3, CDH9, DRD5, CNR1, FOXP1
Column: mp201391x5.xls-Table_S5-Unnamed_1
Caption: Click here for additional data file

Genes (51): GNAS, LEPR, KCNN3, GABRE, HTR2C, GABRB3, IGFBP2, GABRB2, MAOA, GABRG1, GRIN2B, MC4R, LEP, GRK6, HTR1A, HTR1B, HTR3A, KCNA2, GABRQ, GABRB1, HCRTR2, HTR3B, GABRG2, GHRL, HCRT, GLP2R, GABRR1, MC3R, HECW2, GABRP, MREG, GABRR2, GRK5, ITPR3, IGFBP1, HTR1D, KLHDC7A, IGFBP5, GABRG3, KCNJ3, GABRD, GAD2, WLS, GNAI1, HCRTR1, MAOB, MME, HTR2A, MAMLD1, IGFBP3, IGF1
Column: mp201391x5.xls-Table_S5-Unnamed_3
Caption: Click here for additional data file

Genes (50): OXTR, RNF144B, PNMT, SLC22A3, SLC6A4, OPRD1, UCN, RIN2, NPY, PAX2, PPP1R9B, SLC6A2, VRK1, SLC18A2, TRPC4, ZNF385D, PPP1R1B, PAH, OPRK1, SLC18A1, NSF, NPY2R, RGS18, SIGMAR1, SMARCA2, RGS10, OPRM1, SYNC, OPCML, RGS19, NXPH2, RRAGC, NPY1R, NTS, NPY5R, SLC6A3, TCF20, OXT, QDPR, UCP1, ROBO2, SCG2, POMC, PYY, SLC1A3, SEMA3D, NRG1, TH, TPH1, SSTR5
Column: mp201391x5.xls-Table_S5-Unnamed_5
Caption: Click here for additional data file

Paper: PMC3852189
